Gene lists read by software from the paper's tables and supplementary files (Rummagene). Names were converted to human gene symbols, whatever the organism studied; row order is not kept.

Genes (11): FGF19 TWIST1 HSPA5 PROM1 FGFR4 SOX2 NANOG MYC GAPDH POU5F1 SNAI1
Column: 41388_2020_1227_MOESM1_ESM.docx-1-Gene
Caption: Thereafter we determined the potential role of elevated FGF**1**  Supplementary Tables

Paper: PMC7176586
